Paper: PMC4384356
Gene lists read by software from the paper's tables and supplementary files (Rummagene). Names were converted to human gene symbols, whatever the organism studied; row order is not kept.

Column: 12859_2015_455_MOESM1_ESM.xlsx-IDENTIFIED_PROTEINS-Unnamed_1
Genes (49): ACTB, ACTN1, AHCY, AHSA1, ALDOA, ANXA11, ANXA6, ATP5PD, BAG2, BDH1, C1QBP, CAP1, DLD, ERP29, ERP44, ETFB, FABP5, GANAB, HADHA, HADHB, HMGB1, HMOX2, HNRNPK, HSD17B10, HSPA5, HSPA9, HYOU1, IDH3A, MCCC2, OAT, P4HB, PAK2, PDIA3, PDIA4, PDIA6, PGAM1, PHB1, PPIB, PRDX3, PRDX4, SDHA, SPAG1, SSBP1, TRAP1, TUFM, UBA1, UQCRC1, VDAC1, VDAC2

Column: 12859_2015_455_MOESM1_ESM.xlsx-IDENTIFIED_PROTEINS-Unnamed_4
Genes (82): ACO2, ACTB, ACTN1, AHCY, AHSA1, ALDOA, ANXA11, ANXA6, ARHGDIB, ATP5F1A, ATP5F1B, ATP5PD, BAG2, BDH1, C1QBP, CAP1, CFL1, CS, DLD, DLST, ECHS1, EIF5A, ERP29, ERP44, ETFB, EZR, FABP5, FH, GANAB, GOT2, GPI, H2BC13, HADHA, HADHB, HMGB1, HMOX2, HNRNPA1, HNRNPH1, HNRNPK, HSP90AB1, HSP90B1, HSPA4, HSPA5, HSPA9, HSPD1, IDH3A, LCP1, MAPRE1, NDUFS1, NDUFS3, OAT, OXCT1, P4HB, PAK2, PDHB, PDIA3, PDIA4, PDIA6, PGAM1, PHB1, PNP, PPIB, PRDX3, PRDX4, PSMB4, PSMD13, RPS5, RUVBL1, RUVBL2, SDHA, SHMT2, TRAP1, TUBA1B, TUFM, UGP2, UQCRC1, VDAC1, VDAC2, YWHAE, YWHAG, YWHAQ, YWHAZ

Column: 12859_2015_455_MOESM5_ESM.xlsx-UNIDENTIFIED_SPOTS-Unnamed_16
Genes (71): ACAT1, ACTG1, ACTN1, AHSA1, ASF1A, ATF7IP, AZIN1, BAG1, BUB1B, CASP8, CD38, CD44, CD53, CDC23, CDC42, CDC5L, CDK1, CEP76, CPSF3, DAD1, EEF1A1, EIF3B, EMG1, EPC1, EPS15, ESR1, FOXO1, HADHB, HIF1A, HNRNPC, HNRNPD, HNRNPR, HPRT1, IL3RA, ILF2, KIF23, KIF2C, KPNB1, LDHB, LIMK2, MEA1, NIT2, NUDT21, OFD1, OS9, PDIA6, PGM1, PMPCB, POLR2I, POMP, PPP1R3A, PRDX3, PRDX5, PRMT1, PSMD1, PSMD6, RBBP7, RPN2, SPCS2, SSH2, STAT3, SUMO3, SYK, TJP2, TPM3, TRIM28, TSR1, VAV1, VBP1, VDAC1, XBP1

Column: 12859_2015_455_MOESM5_ESM.xlsx-UNIDENTIFIED_SPOTS-Unnamed_18
Genes (82): ABCE1, ACADM, ALDH5A1, ARPC3, ATF4, ATP6V1D, ATP6V1F, AUP1, AXIN2, BAG1, BDP1, BUB1B, CASP8, CD44, CDC42, CDK1, CEP78, CLIC1, CPSF3, CUL5, DKC1, EEF1B2, EIF3B, EIF3I, EMG1, EPC1, EPOR, ERP29, ESR1, FOXO1, FOXO3, GRB2, HADHA, HAUS2, HDAC1, HIF1A, HIPK3, HNRNPC, HNRNPR, HNRNPU, IFNG, IKBKE, IMP4, INPP5D, KIF2C, MCCC1, MCCC2, MYD88, NFKBIA, NR3C2, NUDT21, OLA1, OXSM, PAFAH1B1, PATJ, PFDN5, PGM1, PPP1CA, PRMT1, PSMD6, PSME1, PSMG1, PTTG1, RAD21, ROCK1, RPAP3, RPN2, RSF1, SDHA, SKP2, SP1, SRRT, SRSF6, TAF9, TKTL1, TNPO1, TRIM28, TUFM, TXNRD1, VAV1, VBP1, XPOT
